Paper: PMC7145008
Source: Rummagene, which extracts columns of genes from supplementary tables. Genes are given as human symbols even where the study used another organism, and not in the table's order.

Column: pone.0231321.s002.xlsx-Up-regulated_genes_acute_RE-Gene_id
Caption: (XLSX)  Click here for additional data file
Genes (146): UBC, GLUL, AUTS2, VEGFA, DIAPH1, SLC39A14, GABARAPL1, GADD45G, THBD, RNF144B, ETS2, SLC19A2, TNFSF9, CDKN1A, CPEB4, ZFP36, LMCD1, PFKFB3, RHOU, MAPRE2, PPP1R27, JUN, ACTC1, HNRNPU, DNAJB5, NFIL3, HBEGF, FTL, MYF6, TRIM63, KLF6, NAMPT, SERPINB1, MID1IP1, BCL6, RETREG1, NUDT4, ATF3, XIRP1, HSPA1B, ANKRD2, HSPB8, ARID5B, ENAH, RGS16, DNAJA4, BAG3, CCNL1, IL6R, ENTREP1, PANX1, PDK4, OTUD1, CSRNP1, ARRDC4, ARID5A, PNRC1, FOSL2, NR4A3, MT2A, SDC4, MAT2A, JUNB, AMPD3, PIM1, CCDC71L, B4GALT5, STOM, ATP1B1, MAFF, IRS2, FOSB, CSRP3, PPARGC1A, EGR1, RBM20, TIAM2, TOR3A, UCK2, USP28, B3GNT5, MAST4, FNIP2, MIDN, HSPA1A, SLC20A2, IER3, ANXA2, RAB15, DNAJB4, VGLL2, MYC, PKIG, IL1R1, BCL3, RCAN1, AMOT, GADD45B, KLF10, ANKRD1, RASSF8, SGK1, IER5, C4orf54, KLHL40, ABRA, ASB5, RNF115, LMOD2, CISH, FLNC, CHST3, CEBPD, C11orf96, PPRC1, LOC102724428, IFRD1, BHLHE40, ALPK3, KLF5, FOS, HSPB1, PVR, BTG2, CCL2, RRAD, NR4A1, RND3, RUNX1, SOCS3, GANC, SYNPO2, CCN1, GADD45A, CRYAB, TNFRSF12A, SGMS2, ABHD2, SBNO2, RASSF5, TGFB2, CREB5, PDE4B, SAT1, DGKD, HHATL

Column: pone.0231321.s002.xlsx-Up-regulated_genes_acute_RE-Gene_Name
Caption: (XLSX)  Click here for additional data file
Genes (144): TOR3A, USP28, ANKRD2, SOCS3, MAPRE2, HSPA1B, CSRNP1, STOM, PANX1, SLC39A14, SERPINB1, FLNC, AMPD3, NR4A1, IL6R, RUNX1, THBD, C11orf96, MYF6, XIRP1, MAT2A, CCDC71L, PDK4, KLF10, TIAM2, ACTC1, RHOU, B4GALT5, PPP1R27, IFRD1, CSRP3, SGK1, MAST4, SGMS2, NFIL3, RAB15, CCNL1, HBEGF, GANC, ABHD2, FOS, PPRC1, KLF5, SYNPO2, JUNB, RCAN1, IRS2, UCK2, LMCD1, HNRNPU, ARID5B, OTUD1, ASB5, MT2A, CISH, CREB5, IER3, RASSF5, PDE4B, MYC, RBM20, MIDN, CCL2, GLUL, HSPB1, MID1IP1, FTL, HSPB8, ENAH, CHST3, RNF115, GABARAPL1, ABRA, KLF6, B3GNT5, ALPK3, LMOD2, SAT1, RGS16, TNFSF9, DNAJA4, ETS2, IER5, PVR, BTG2, RND3, FOSB, MAFF, SDC4, CEBPD, ARID5A, TRIM63, CPEB4, HHATL, CDKN1A, PNRC1, DNAJB4, BCL3, EGR1, HSPA1A, IL1R1, UBC, DGKD, BAG3, KLHL40, JUN, SBNO2, GADD45G, CCN1, GADD45B, GADD45A, AUTS2, TGFB2, RASSF8, VGLL2, PFKFB3, FNIP2, NR4A3, PKIG, ANXA2, RRAD, VEGFA, DIAPH1, ANKRD1, TNFRSF12A, ATF3, SLC20A2, ATP1B1, PIM1, FOSL2, RNF144B, ZFP36, BHLHE40, AMOT, SLC19A2, CRYAB, NUDT4, RETREG1, ENTREP1, NAMPT, DNAJB5, PPARGC1A, ARRDC4, BCL6

Column: pone.0231321.s002.xlsx-Down-regulated_genes_acute_RE-Gene_id; pone.0231321.s002.xlsx-Down-regulated_genes_acute_RE-Gene_Name
Caption: (XLSX)  Click here for additional data file
Genes (26): CD34, NHERF2, DCN, TEF, HSPG2, MRC2, PER1, FBLN2, FN1, PLEKHH3, PER3, TOB2, LTBP4, TNXB, HMCN2, CXXC5, SLC38A3, COL3A1, COL6A3, THBS4, BTNL9, COL15A1, COL1A2, CFD, SMOC2, LRP1
